Paper: PMC9476755
Source: Rummagene, which extracts columns of genes from supplementary tables. Genes are given as human symbols even where the study used another organism, and not in the table's order.

Column: main.nxml--Gene_names
Caption: criteria. Ultimately, a total of 19 targets with most valuable for research were obtained (**Table 3**)  Core targets of RIF in treatment of APLACHENCOA2RXRAESR1TOP2APIK3CGTOP2BIGHG1PPARGPIM1CCNA2ESR2CASP3JUNCDKN1ATP53MAPK14CASP8BAX
Genes (18): BAX, RXRA, TOP2A, NCOA2, ACHE, ESR1, JUN, ESR2, TP53, PIM1, PPARG, TOP2B, CDKN1A, CCNA2, CASP8, CASP3, MAPK14, PIK3CG
